Source: Rummagene, which extracts columns of genes from supplementary tables. Genes are given as human symbols even where the study used another organism, and not in the table's order.

Genes (8): NDUFA10, MCM4, SIAE, LAMA1, POLR3A, GLI2, TSC2, CSF3R
Column: 13256_2019_Article_2305.nxml--Unnamed_0
Caption: Our patient is a **1**  Whole exome sequencing (WES) variants potentially associated with the neurologic and immunologic features of the patientNeurologic related diseasesPOLR3ATSC2GLI2LAMA1NDUFA10Immunologic related diseasesCSF3RSIAEMCM4

Paper: PMC6911267
